Paper: PMC4415367
Gene lists read by software from the paper's tables and supplementary files (Rummagene). Names were converted to human gene symbols, whatever the organism studied; row order is not kept.

Column: v1.xml-Table_1-Gene
Genes (10): FAM13A CHRNB4 EEFSEC RIN3 CHRNA3 IREB2 CHSY1 SULT1C3 SLC22A10 TAMALIN

Column: v1.xml-Table_2-Unnamed_0
Genes (15): MAP3K2 YWHAQ FGFR2 COX6A2 FANCF EPHA4 CASP3 FANCE WNK1 STAC RGS3 FAM53C NTRK1 GNE ABCG8

Column: v1.xml-Table_3-METAINFO
Genes (10): NUPR1 ACVR1B FYN NEDD4L RIN3 BCL2 CHRNB4 SPNS1 IREB2 KCNK3
